Paper: PMC8322649
Source: Rummagene, which extracts columns of genes from supplementary tables. Genes are given as human symbols even where the study used another organism, and not in the table's order.

Column: fphar-12-709607.nxml--Target_symbol
Caption: analyzed by establishing molecular docking model. It can be seen from the results in **Table 3**  The targets for molecular docking and their PDB ID, RMSD value and -CDOCKER energy of Nonivamide and the co-crystallized ligandsALOX12ACHEESR1MAOBPTGS2
Genes (52): ACAT1, ACHE, ADORA2A, ALOX12, APP, BACE1, BCHE, CDK5, CHRM1, CHRM2, CHRNA4, CHRNA7, CHUK, COMT, ESR1, GABBR1, GABRG1, GRIA1, GRIA2, GRIN1, GRM2, GRM3, GSK3B, HMGCS1, HRH3, HSP90AA1, HTR1A, HTR2A, HTR3A, HTR4, HTR6, IDE, IKBKB, MAOB, MAPK10, MAPK8, MAPK9, MAPKAPK3, MAPT, MPO, NOS2, PDE4A, PDE4B, PDE9A, PDHX, PIN1, PPARG, PPID, PSEN1, PTGS2, SIGMAR1, TNF

Column: fphar-12-709607.nxml--Target
Genes (5): ACHE, ALOX12, ESR1, MAOB, PTGS2
